Gene lists read by software from the paper's tables and supplementary files (Rummagene). Names were converted to human gene symbols, whatever the organism studied; row order is not kept.

Genes (7): AR, CASP4, FLT3LG, KY, MTR, SELPLG, SLA
Column: pone.0226998.s002.docx-0-Location_state
Caption: and organic matter deposition were studied in nine geographical areas (3–5 swamps each; see **S2 Table**)  Study site details for the study of leaf and wood litter decomposition, cloth decomposition, soil organic matter, environment and climate in Taxodium distichum var. distichum swamps of the southeastern United States.Site information includes hydrological unit (unit) include GOM (northern Gulf of Mexico; coastal tidal and nontidal) and MRAV (Mississippi River Alluvial Valley; inland) and type (inland, tidal, and nontidal), name of location and code, site name and code, latitude (lat) and longitude (lon) in the North American Baldcypress Swamp Network. Time periods for leaf and wood litter decomposition and cloth decomposition studies are given (litter duration). Sites with soil cores lifted with a Russian peat corer on the first day of the leaf and wood decomposition study period are designated with a “*”. A “**” indicates that the site has a Sediment Elevation Table for hydrograph correction. Pore water salinity samples were collected on each day-of-visit at all sites. A “†” indicates that the dominant trees resemble Taxodium distichum var. imbricarium based on trunk shape; however, the forests are positioned along streams or rivers, and not in isolated ponds. NOAA weather station temperature and precipitation data describe climate at sites during various studies; if two stations are listed and joined by “/”, then the second station supplies precipitation data for the statistical models [31, 41]. Flood date designates the date of highest day-of-visit water depths > 1 cm at plots from 2002–2018. Flood conditions at sites were used to set plot elevations with a USGS gage using water depth at Sediment Elevation Tables, local recorders§ and plots. Abbreviations include “NWR” National Wildlife Refuge, “WMA” Wildlife Management Area, “NHP&P” National Historical Park and Preserve, “NP” National Preserve and “DNR” Department of Natural Resources. “N/A” is not applicable. Aerial distance in km to the site [39] is given in brackets. Drawdown % calculated for the growing season during the deployment of the litter decomposition study (e.g., Florida: 7/26/2011-7/25/2012). Dates are given as mm/dd/yyyy.(DOCX)  Click here for additional data file

Genes (6): AR, CASP4, FLT3LG, MTR, SELPLG, SLA
Column: pone.0226998.s003.docx-0-Location
Caption: annually consistent [31]. Clay and silt mixtures predominated the soil types of these swamps (**S3 Table**)  Soil type details of study sites for the leaf and wood litter decomposition, cloth decomposition, and soil organic matter studies.Abbreviations include “NWR” National Wildlife Refuge, “WMA” Wildlife Management Area, “NHP&P” National Historical Park and Preserve, “NP” National Preserve and “DNR” Department of Natural Resources. Deep soil cores taken at site indicated with “*”. Soil information is from documents and maps on USDA NRCS websites [32–33].(DOCX)  Click here for additional data file

Paper: PMC6941900
